Paper: PMC4681781
Source: Rummagene, which extracts columns of genes from supplementary tables. Genes are given as human symbols even where the study used another organism, and not in the table's order.

Column: fnbeh-09-00347.nxml--Gene
Caption: Table **2**  Differentially histone acetylated genes in ADARCBDNF IBDNF IVCDK5EGR1FOSHOMER1GLUR1GLUR2NFLNR2ANR2BSYPSYT1
Genes (11): ARC, CDK5, EGR1, FOS, GRIA1, GRIN2A, GRIN2B, HOMER1, NEFL, SYP, SYT1
